Paper: PMC12508091
Gene lists read by software from the paper's tables and supplementary files (Rummagene). Names were converted to human gene symbols, whatever the organism studied; row order is not kept.

Column: 41538_2025_570_MOESM1_ESM.docx-0-Gene_name
Genes (5): RIPK2, GAPDH, NFKB1, IL6, NOD1
